Paper: PMC10362333 (part 3 of 3)
Gene lists read by software from the paper's tables and supplementary files (Rummagene). Names were converted to human gene symbols, whatever the organism studied; row order is not kept.

Column: mmc2.xlsx-Table_S10_Apoptosis_Time_course-Unnamed_3
Caption: Supplemental Tables S1–S10 and S12
Genes (1848): AARS1 ABCF3 ABHD5 ABRACL ABT1 ACAA1 ACACA ACADVL ACAP2 ACAT1 ACAT2 ACBD3 ACIN1 ACLY ACOT11 ACOT13 ACOX1 ACP1 ACTA1 ACTB ACTBL2 ACTC1 ACTG1 ACTG2 ACTN1 ACTN4 ADAMTS4 ADD3 ADH5 ADI1 ADIRF ADPRS ADRM1 ADSL ADSS2 AHCY AHNAK AHSA1 AIMP1 AIMP2 AK2 AKAP12 AKR7A2 AKT1S1 ALB ALDH18A1 ALDH1A3 ALDH2 ALDH9A1 ALDOA ALKBH2 ALKBH5 ALYREF ANAPC10 ANAPC16 ANAPC7 ANKRD17 ANKRD39 ANKRD40 ANKRD54 ANKS1A ANLN ANP32A ANP32E ANXA1 ANXA3 ANXA4 ANXA5 ANXA6 AP1M2 AP2M1 AP3D1 APBB2 APEH APMAP APP APPL1 APRT APTX ARCN1 ARFGAP2 ARFGAP3 ARFIP2 ARHGAP8 ARHGDIA ARHGEF2 ARHGEF7 ARL6IP6 ARLN ARPC1A ARPC1B ARPC3 ARPC4 ARPC5 ARPC5L ARPIN ASCC1 ASMTL ASRGL1 ATAD3A ATF7 ATG16L1 ATG4B ATIC ATL2 ATL3 ATMIN ATOX1 ATP13A1 ATP2A2 ATP2A3 ATP5F1A ATP5F1B ATP5F1C ATP5F1D ATP5IF1 ATP5ME ATP5MK ATP5PB ATP5PD ATP5PF ATP5PO ATP6V1G1 ATP6V1H ATXN2L AURKB B2M BABAM1 BABAM2 BAG2 BAG3 BAG5 BAIAP2L1 BANF1 BAX BCAP31 BCAR3 BCAS2 BCKDHB BCL10 BCL2L12 BCL7C BECN1 BICD2 BIRC5 BLM BLOC1S2 BLOC1S5 BLVRA BNIP1 BOLA2 BORCS7 BPNT1 BRD2 BRK1 BSDC1 BTBD10 BTF3 BTF3L4 BUB1B BUB3 BZW1 BZW2 C19orf33 C1QBP C1orf198 C1orf50 C2orf69 C8orf33 CABLES2 CAD CALM2 CALR CAMK2D CAMLG CAND1 CAP1 CAPG CAPN1 CAPN2 CAPZA1 CAPZA2 CAPZB CARD19 CARHSP1 CARM1 CARMIL2 CASP7 CAT CAV1 CAV2 CBFB CBLL1 CBX6 CCBE1 CCDC12 CCDC124 CCDC32 CCDC86 CCDC90B CCDC97 CCNA2 CCND1 CCNH CCT2 CCT3 CCT4 CCT5 CCT6A CCT8 CD320 CD55 CDC37 CDC42EP1 CDC50A CDCP1 CDH3 CDK1 CDK2 CDK2AP1 CDK4 CDKN2AIP CDV3 CEBPB CENPS CENPX CETN2 CFAP298 CFL1 CFL2 CGGBP1 CGN CHAF1A CHAMP1 CHCHD1 CHCHD4 CHCHD5 CHD3 CHMP1B CHMP2A CHMP4B CHMP5 CHORDC1 CHRAC1 CHTOP CIAO1 CIAO2B CIAPIN1 CIRBP CKB CKS1B CKS2 CLASP2 CLIC1 CLINT1 CLNS1A CLPTM1 CLTA CLTC CMBL CMC1 CMPK1 CMTM7 CNBP CNN2 CNOT12 CNPY2 COA3 COA4 COA6 COG1 COG5 COL3A1 COL4A6 COLGALT1 COMMD8 COPE COPRS COQ7 COQ8A COTL1 COX20 COX4I1 COX5A COX5B COX6A1 COX6B1 COX6C COX7C CPNE7 CPOX CPPED1 CPSF3 CPSF6 CPSF7 CPT2 CRABP2 CRIP1 CRK CRKL CRTC2 CS CSNK1A1 CSNK2A3 CSPP1 CST3 CSTB CSTF2 CSTF2T CTBP1 CTDP1 CTNNA1 CTNNB1 CTNND1 CTSA CTSB CTSC CTSZ CTTN CTU1 CTU2 CUL4A CUTA CWC15 CYB5R4 CYBC1 CYC1 CYREN CYSRT1 DAD1 DAP DAP3 DAPK3 DARS1 DAXX DBI DBN1 DBNL DCP1A DCPS DCTN1 DCTN2 DCTN3 DCTN4 DCTN6 DCTPP1 DCXR DDA1 DDAH1 DDAH2 DDT DDX10 DDX17 DDX18 DDX28 DDX39B DDX3X DDX41 DDX42 DDX5 DDX51 DDX52 DDX55 DDX56 DDX6 DENND11 DENR DFFA DGCR8 DGLUCY DHRS2 DHX16 DHX36 DHX38 DHX9 DIABLO DIAPH1 DIAPH2 DIPK1C DIS3L2 DLAT DLGAP5 DLST DMAC1 DNAAF5 DNAH3 DNAJA1 DNAJA3 DNAJB1 DNAJB11 DNAJB14 DNAJB6 DNAJC11 DNAJC7 DNASE2 DNLZ DNPH1 DNTTIP1 DOCK9 DOHH DPH1 DPP9 DPY30 DPYSL3 DR1 DSP DSTN DTWD1 DTYMK DUS1L DUS3L DUSP12 DYNC1H1 DYNC2I2 DYNLRB1 DYRK1A EAF1 EBP ECE1 ECH1 ECHDC1 ECHS1 ECPAS ECSIT ECT2 EDF1 EEF1AKMT2 EEF1B2 EEF1D EEF1E1 EEF1G EEF2 EEFSEC EFEMP2 EFHD2 EHD1 EHHADH EHMT1 EIF1 EIF1AD EIF2B4 EIF2B5 EIF2S3B EIF3A EIF3B EIF3D EIF3E EIF3G EIF3I EIF3J EIF3K EIF3L EIF3M EIF4A1 EIF4A3 EIF4B EIF4E EIF4EBP1 EIF4EBP2 EIF4G1 EIF4G2 EIF4H EIF5 EIF5A EIF5A2 ELAVL1 ELFN2 ELOB ELOC ELOVL7 ELP2 EMC1 EMC6 EMC7 EMD EMG1 EML2 EML3 ENAH ENDOD1 ENGASE ENO1 ENO2 EP400 EPB41L2 EPPK1 EPS15 EPS8L2 ERH ERMP1 ERO1A ERRFI1 ESF1 ESPN ESS2 ETFA EWSR1 EXOC3 EXOC6 EXOC6B EXOC8 EXOSC2 EXOSC3 EXOSC4 EXOSC5 EXOSC7 EXOSC8 EXOSC9 EZR F11R FABP5 FAHD1 FAM110A FAM120A FAM133A FAM177A1 FAM222B FAM241B FAM50A FARSA FARSB FASN FASTKD4 FBXO30 FDPS FDX2 FHL2 FIP1L1 FKBP10 FKBP15 FKBP1A FKBP3 FKBP4 FKBP9 FLII FLNA FLNB FLVCR1 FMC1 FMR1 FN3KRP FNTB FOXK1 FOXO1 FPR3 FRMD3 FRMD8 FTH1 FUBP1 FUBP3 FUS FXN FXR1 FXR2 FZD6 G3BP2 G6PD GAA GALK1 GAMT GAN GANAB GAPDH GAPVD1 GARS1 GATAD2B GATB GATC GCLC GCLM GCN1 GCSH GDA GDF11 GEMIN7 GET4 GFER GFM1 GFPT1 GFUS GGA1 GIGYF2 GLMN GLO1 GLRX GLRX5 GM2A GMPPA GNB1 GNB2 GNG10 GNG12 GNG5 GNL1 GOLGA3 GOLGA7 GON7 GOPC GORAB GOSR1 GOSR2 GOT2 GPALPP1 GPATCH2 GPATCH4 GPHN GPI GPKOW GPS2 GPT2 GPX4 GRB2 GRHPR GRID1 GRN GRPEL2 GSR GSS GSTO1 GSTP1 GTF2A1 GTF2B GTF2E1 GTF2E2 GTF2F1 GTF2I GTF3C4 GTF3C5 GTPBP3 GTSF1 H1-0 H1-2 H1-4 H2AC6 H2BC5 H3-4 H4C1 HACD3 HADHA HARS1 HASPIN HAUS5 HAUS7 HBB HCFC1 HDDC2 HDLBP HEATR1 HEATR6 HEBP2 HEXA HEXIM1 HFE HIF1AN HIGD1A HINT1 HINT2 HINT3 HIP1R HMGA1 HMGA2 HMOX2 HNRNPA0 HNRNPA1 HNRNPA1L2 HNRNPA2B1 HNRNPA3 HNRNPAB HNRNPC HNRNPD HNRNPDL HNRNPF HNRNPH1 HNRNPH2 HNRNPH3 HNRNPK HNRNPL HNRNPM HNRNPU HOMER1 HP1BP3 HS1BP3 HSD17B4 HSD17B8 HSP90AA1 HSP90AB1 HSP90B1 HSPA12A HSPA14 HSPA1A HSPA1L HSPA2 HSPA5 HSPA8 HSPA9 HSPB1 HSPD1 HSPE1 HSPH1 HTATIP2 HTATSF1 HYPK IARS2 IDE IDH1 IDH3G IFT20 IGF2BP2 IGFBP2 IK IKBKG ILK INF2 ING1 INIP INO80C INSRR INTS3 IQGAP1 IRF2BP2 IRF2BPL ISCA2 ISG20 ISOC2 ITGA3 ITGA6 ITGB4 ITGB5 ITPRID2 IVD JMJD1C JPT1 JPT2 JUNB KANSL1 KARS1 KAT5 KCMF1 KCNC4 KCTD10 KCTD5 KDM3B KHDC4 KHDRBS1 KHSRP KIAA1143 KIAA1191 KIF14 KIF18B KIF21A KIF22 KIF23 KIF2C KIF5B KIR2DL1 KIRREL1 KLC2 KLC3 KLC4 KLF16 KNL1 KNSTRN KPNA2 KPNA3 KPNA4 KPNA6 KRT10 KRT18 KRT19 KRT2 KRT23 KRT6A KRT7 KRT8 KRT9 KTI12 KXD1 LACTB LACTB2 LAD1 LAMTOR4 LARP1 LARP4B LASP1 LCOR LDHA LDHB LDLRAP1 LEMD3 LENG8 LGALS1 LGALS3BP LIMA1 LIMD2 LIMK2 LIN7C LMAN1 LMAN2 LMNA LMNB1 LMNB2 LNPEP LPP LRBA LRPPRC LRRC1 LRRC47 LRRC58 LRRFIP1 LSM12 LSM14A LSM3 LSM4 LSM5 LSM8 LTA4H LUC7L LUZP1 LYAR LYPLA1 LYPLA2 LYPLAL1 LYRM1 LYSMD2 LYST LZTFL1 LZTR1 MACF1 MAGED1 MAGED2 MAGOH MAGOHB MAK16 MALSU1 MAN2B1 MANF MAP2K3 MAP2K4 MAP2K7 MAP4 MAP4K5 MAP7 MAP7D1 MAP7D3 MAPK1 MAPK3 MAPRE1 MAPT MARVELD1 MAT2B MATR3 MAVS MBD1 MBNL1 MBNL2 MCM2 MCM3 MCM4 MCM5 MCM6 MCRIP1 MCRIP2 MDC1 MDH2 ME1 MEA1 MEAF6 MECR MED1 MED11 MED17 MED20 MED31 MED9 MEGF9 MEIOC MESD METAP2 METTL26 METTL2A METTL2B METTL8 MFF MGMT MID1IP1 MIEN1 MIF MINPP1 MIPEP MISP MKLN1 MLEC MLF2 MLLT1 MLST8 MLXIP MMADHC MMP15 MNAT1 MOB1A MOB4 MPHOSPH8 MRPL15 MRPL16 MRPL18 MRPL19 MRPL2 MRPL23 MRPL24 MRPL28 MRPL38 MRPL4 MRPL42 MRPL46 MRPL47 MRPL49 MRPL52 MRPS10 MRPS12 MRPS17 MRPS18A MRPS2 MRPS23 MRPS27 MRPS28 MRPS33 MRPS35 MRPS7 MSH2 MSH6 MSRB2 MTA3 MTAP MTCL2 MTFR1L MTHFD1 MTHFD1L MTHFS MTPN MVP MYADM MYG1 MYH10 MYH14 MYH9 MYL6 MZT2B N4BP3 NAA15 NAA25 NAA30 NACA NAP1L1 NAP1L4 NAPRT NARS1 NAXD NBDY NCAPH NCBP2 NCBP3 NCLN NCOR2 NDRG1 NDUFA10 NDUFA12 NDUFA13 NDUFA2 NDUFA5 NDUFA7 NDUFAB1 NDUFAF2 NDUFAF3 NDUFB10 NDUFB2 NDUFB4 NDUFB6 NDUFB8 NDUFB9 NDUFS3 NDUFS4 NDUFS5 NDUFS6 NDUFS7 NDUFS8 NDUFV2 NECAP2 NEDD8 NEK9 NENF NFU1 NGRN NHERF1 NHERF2 NHP2 NICOL1 NIFK NIPA1 NIPSNAP2 NKTR NLN NMD3 NME1 NME2 NMRAL1 NOA1 NOB1 NOC4L NOLC1 NONO NOP10 NOP53 NPLOC4 NPM1 NPM3 NQO2 NR2C2AP NR2F1 NRBF2 NSA2 NSDHL NSF NSUN5 NT5DC1 NT5E NUBP1 NUDC NUDCD1 NUDCD2 NUDT2 NUDT21 NUDT3 NUMA1 NUP107 NUP133 NUP153 NUP155 NUP160 NUP210 NUP214 NUP42 NXF1 NXT1 OARD1 OAT OGT ONECUT3 ORC6 ORMDL2 ORMDL3 OSBPL10 OSBPL3 OTUB1 OTUD4 OTUD5 P4HB PA2G4 PABIR2 PABPN1 PACSIN3 PAF1 PAFAH1B2 PAFAH1B3 PAK2 PALLD PALM PAPSS1 PARK7 PARP1 PATZ1 PAWR PC PCBD1 PCBP1 PCBP2 PCID2 PCK2 PCLAF PCMT1 PCNP PCYOX1 PCYT1A PDCD11 PDCD2 PDCD2L PDCD5 PDCL3 PDE12 PDHA1 PDIA3 PDIA6 PDLIM1 PDLIM5 PDRG1 PDXK PEBP1 PELP1 PEX14 PFDN2 PFDN4 PFKL PFN1 PGAM1 PGK1 PGM1 PGM2 PGP PHB1 PHB2 PHF5A PHF6 PHGDH PHLDA2 PHLPP1 PI4K2A PIGK PIGT PIK3C2A PIMREG PIN1 PIR PITPNB PIWIL2 PKIB PKIG PKM PKN1 PKN2 PKP2 PLAUR PLCB3 PLCL1 PLEC PLEKHF1 PLEKHF2 PLEKHG3 PLEKHG4 PLEKHO2 PLIN2 PLIN3 PLK1 PLPBP PLRG1 PMF1 PMPCB PNKD PNPO POGLUT3 POLD2 POLDIP3 POLE3 POLE4 POLG2 POLR1C POLR1D POLR1G POLR2A POLR2D POLR2E POLR2F POLR2I POLR2K POLR2M POLR3D POLR3F POLR3K POP7 POTEE POTEI PPA1 PPA2 PPDPF PPHLN1 PPIA PPIAL4E PPID PPME1 PPP1CA PPP1CB PPP1CC PPP1R11 PPP1R12A PPP1R12C PPP1R14B PPP1R14C PPP1R18 PPP1R7 PPP1R9B PPP2R5E PPP3CA PPP4C PPP6C PPWD1 PRDX1 PRDX2 PRDX4 PRDX5 PRDX6 PREPL PRKAG1 PRKAR1A PRKCA PRKDC PRMT1 PRMT3 PRMT5 PRP4K PRPF19 PRPF8 PRPS2 PRR14 PRRC2A PRSS8 PSAP PSMA1 PSMA3 PSMA5 PSMA6 PSMA7 PSMB1 PSMB3 PSMB4 PSMB5 PSMB6 PSMB7 PSMC3 PSMC5 PSMD11 PSMD12 PSMD2 PSMD4 PSMD5 PSMD6 PSME2 PSME3 PSME3IP1 PSME4 PSMG1 PSPH PTBP1 PTBP3 PTEN PTER PTF1A PTGES3 PTK2 PTK7 PTMA PTMS PTP4A2 PTPN11 PTPN12 PTPRR PTRH1 PUM1 PUM2 PURB PUS1 PUS7 PYGB PYGL QDPR QRICH1 QTRT1 RAB11B RAB21 RAB6A RABEP1 RABEP2 RABIF RACK1 RAD23A RALY RAMAC RAN RANBP1 RANBP10 RARS1 RASA1 RASA2 RAVER2 RBBP4 RBBP7 RBM22 RBM26 RBM28 RBM3 RBM33 RBM42 RBM45 RBM4B RBM8A RBMS2 RBMX RBX1 RCC2 RCE1 RCL1 RCN2 RDX REL RER1 RETREG3 REXO2 RFC4 RFC5 RFK RHPN2 RIMOC1 RIN1 RING1 RMI2 RMP64 RNASEH2A RNASEH2C RNF126 RNF169 RNF181 RNF213 RNF4 RNFT1 RNH1 RNPEP ROCK2 ROMO1 RP9 RPA2 RPA3 RPAP2 RPE RPIA RPL10A RPL11 RPL12 RPL13 RPL13A RPL14 RPL15 RPL17 RPL18 RPL18A RPL19 RPL24 RPL26 RPL27 RPL28 RPL30 RPL32 RPL35A RPL36 RPL36AL RPL37 RPL37A RPL38 RPL4 RPL5 RPL6 RPL7 RPL9 RPLP0 RPLP2 RPN1 RPN2 RPP25L RPRD2 RPS11 RPS12 RPS13 RPS14 RPS15 RPS15A RPS16 RPS17 RPS18 RPS19 RPS19BP1 RPS2 RPS20 RPS21 RPS23 RPS24 RPS27A RPS28 RPS29 RPS3 RPS6 RPS6KA5 RPS8 RPUSD2 RRM2B RRP1 RRP12 RRP15 RRP1B RRP36 RRS1 RSBN1 RSL1D1 RSL24D1 RTCB RTN3 RTN4 RUVBL1 RUVBL2 RWDD4 S100A10 S100A11 S100A4 S100A6 SAE1 SAFB SAFB2 SAMD12 SAMHD1 SAPCD2 SARNP SART3 SBDS SCAMP1 SCAMP3 SCD SCFD1 SCLY SCO2 SCOC SCRIB SDC4 SDF2 SDF2L1 SDHA SDHB SDS SEC11A SEC13 SEC14L5 SEC22A SEC23A SEC23B SEC24B SEC61A1 SEC61B SEC61G SELENOF SELENOO SELENOT SEPHS2 SEPTIN10 SEPTIN11 SEPTIN2 SEPTIN7 SEPTIN8 SEPTIN9 SERBP1 SERF2 SERPINB1 SERPINB9 SERPINH1 SF1 SF3A2 SF3A3 SF3B1 SF3B2 SF3B4 SF3B5 SF3B6 SFN SFXN1 SFXN4 SH3BGRL3 SHCBP1 SHFL SHMT2 SHPK SIK3 SIN3B SIPA1 SIPA1L3 SKOR1 SLAIN2 SLC12A2 SLC25A11 SLC25A3 SLC25A5 SLC39A7 SLC3A2 SLC4A1AP SLC66A3 SLC7A1 SLIRP SLMAP SLTM SMAD2 SMAD3 SMAD4 SMARCA4 SMARCAD1 SMARCC1 SMARCE1 SMC1A SMCHD1 SMG7 SMG9 SMN1 SMTN SNAP23 SNAP29 SNAPC3 SNAPIN SND1 SNRPA1 SNRPC SNRPD2 SNRPD3 SNRPN SNU13 SNW1 SNX11 SNX12 SNX16 SNX17 SNX2 SNX3 SNX30 SNX4 SNX5 SOD1 SON SORBS3 SORD SP100 SP3 SPAG9 SPATS2L SPCS2 SPRED2 SPRYD7 SPTAN1 SPTLC2 SQOR SQSTM1 SRA1 SRM SRP14 SRP19 SRP68 SRP9 SRPK1 SRRM1 SRRM2 SRSF1 SRSF10 SRSF11 SRSF2 SRSF3 SRSF4 SRSF5 SRSF6 SRSF9 SRXN1 SS18 SS18L1 SSBP1 SSR3 SSRP1 SSU72 STAMBP STAU1 STIP1 STK24 STMN1 STOML2 STRIP1 STRN STT3A STT3B STX12 STX5 STX7 STXBP2 SUGP1 SUGT1 SUMF1 SUPT16H SUPT4H1 SURF2 SURF6 SYNCRIP SYNE4 SYNGR2 SZRD1 TAB2 TACC3 TAF8 TAGLN TAGLN2 TAPBP TARBP2 TAX1BP3 TBC1D4 TBCC TBCE TBL3 TCAF1 TCEA1 TCEA2 TCERG1 TCF20 TCP1 TEAD1 TECR TECTA TERF2 TERF2IP TFAM TFAP4 TFIP11 TGM2 THOC1 THOC3 THOC7 THOP1 THTPA THUMPD1 TIA1 TIAL1 TIGAR TIMCC TIMM17B TIMM8A TIMM8B TIMMDC1 TJP1 TK1 TKFC TKT TLK1 TLK2 TM9SF4 TMED1 TMED10 TMED2 TMED4 TMED9 TMEM126B TMEM165 TMEM201 TMEM209 TMEM256 TMEM258 TMEM263 TMPO TMSB10 TMUB1 TNFRSF10A TNFRSF10B TNS4 TOLLIP TOMM22 TOMM34 TOMM40 TOMM5 TOMM6 TOMM70 TOP1 TOR1AIP1 TP53RK TPD52L2 TPI1 TPM4 TPP1 TPP2 TPR TPRN TPT1 TRABD TRAFD1 TRAP1 TRIAP1 TRIM16 TRIM28 TRIM32 TRIM72 TRIP12 TRIP13 TRIP4 TRIP6 TRMT112 TRMT13 TRMT6 TSC22D1 TSEN34 TSEN54 TSFM TSNAX TSPYL1 TSR2 TSTD1 TTC27 TUBA1A TUBB TUBB2A TUBB4A TUBB4B TUBGCP3 TUFM TUT1 TWF1 TWF2 TXLNG TXN TXN2 TXNDC12 TXNDC17 TXNL1 TXNRD2 TYMP TYW5 U2AF1 U2AF2 U2SURP UBA1 UBA3 UBA52 UBAC1 UBAP2 UBAP2L UBC UBE2C UBE2F UBE2G1 UBE2I UBE2K UBE2S UBE2V1 UBE2V2 UBE4B UBFD1 UBL4A UBL5 UBR2 UBR4 UBR5 UBR7 UCKL1 UFL1 UGDH UMAD1 UPP1 UQCRB UQCRC1 UQCRFS1 UQCRHL UQCRQ URI1 UROD USE1 USO1 USP10 USP11 USP15 USP19 USP5 VAMP2 VAMP3 VAMP8 VANGL1 VAPB VARS1 VASP VAT1 VBP1 VCF1 VCP VDAC1 VDAC2 VMA12 VPS35L VPS51 VPS52 VPS72 VTA1 WAPL WASL WDR1 WDR11 WDR43 WDR5 WDR74 WDR75 WDR77 WDR82 WDR83OS WFS1 WRNIP1 WTAP WWP2 XPA XPNPEP1 XPO1 XPO7 XPOT XRCC6 XRN2 XTBD1 YAP1 YARS1 YARS2 YBEY YBX1 YBX3 YIF1A YIF1B YIPF3 YRDC YTHDF1 YTHDF2 YWHAB YWHAE YWHAG YWHAH YWHAQ YWHAZ ZBTB18 ZC3HC1 ZDHHC5 ZFAND1 ZFAND5 ZFAND6 ZFYVE16 ZGPAT ZMAT2 ZMYM1 ZMYM4 ZNF277 ZNF326 ZNF346 ZNF512 ZNF621 ZNF622 ZNF668 ZNHIT2 ZNHIT3 ZNHIT6 ZNRD2 ZRANB2 ZSCAN2 ZW10 ZYX
